Paper: PMC10823690
Gene lists read by software from the paper's tables and supplementary files (Rummagene). Names were converted to human gene symbols, whatever the organism studied; row order is not kept.

Column: 40246_2024_570_MOESM1_ESM.xlsx-SUPPL_TABLE_2-Unnamed_1
Genes (161): KPTN NISCH TOMM40 MCM6 NLRC3 NPC1 PGPEP1 HHIP PIGC MTCH2 TMTC2 KCNQ1 PCSK1 NOS3 COL16A1 UCN3 EIF2AK4 SSBP3 RPS10-NUDT3 ACAP2 STK33 SMG6 PFKP ABCB11 NR1I3 KCNK3 MTIF3 ALDH1A2 PLEKHG5 DNM3 RBFOX1 CELSR2 TCF7L2 MTHFR NUDT3 FIGN NRXN3 ANKK1 DGKG PER2 GLRA3 GRB10 PAX7 NAV1 MRAS CLOCK GNAS FTO UCP3 AGBL4 RMC1 CTNNBL1 CRYZL2P-SEC16B ZBTB35 RPTOR BDNF FLRT1 ZC3H4 FOXO3 CETP ALK ASB4 KAT8 ARAP1 CPNE4 KCNJ11 BMAL1 PPARG NUP88 INKA2 MAMSTR PRKD1 DNAJB4 APOA5 TFAP2B TBC1D5 CLIP1 CALCR PRKN MFAP3 ADCY5 CTSL GIPC2 GBE1 ETV5 SH2B1 NTRK2 PPARA USP37 COBLL1 CNTN4 AGTR2 CPEB4 ZNRF3 QPCTL APOA2 RSPO3 FPGT-TNNI3K TAFA2 CUBN KCNH5 UCP2 RASA2 LRRC7 SLC39A8 CRP FNDC3B OSBPL10 CNN2 ELAVL4 COL25A1 CDKAL1 GNAT2 MAP2K5 PLIN1 SCARB2 GGNBP2 CTNNA2 GCNT1 TNNI3K HIVEP1 TRIM66 WWOX SMAD7 GCKR IZUMO1 INO80E SEC16B VCAN RARB RABEP1 SBK1 TRAF3 TOMM40L FHIT TAL1 APOE NT5C2 GRID1 LIPC HDAC9 ILRUN LMX1B HIP1 ADRB2 DMXL2 CCDC171 TBX15 MTNR1B AGT MACROD1 EHBP1 LINGO2 LPL TMEM165 HSD17B12 TNFRSF11A CADM2 CRY1 SCN2A ACER2

Column: 40246_2024_570_MOESM1_ESM.xlsx-SUPPL_TABLE_2-Unnamed_2
Genes (160): CLOCK NT5C2 SMG6 GIPC2 PGPEP1 CCDC171 TMEM165 PLEKHG5 MRAS TRIM66 RPTOR MFAP3 ACAP2 LINGO2 MTNR1B SH2B1 NISCH PRKN NRXN3 TNNI3K RASA2 TOMM40 SCARB2 TMTC2 ABCB11 STK33 ETV5 APOA2 RABEP1 UCN3 CTSL SSBP3 TOMM40L PPARA DGKG UCP2 DNM3 SCN2A PPARG ARAP1 GCKR ALK PAX7 GNAT2 VCAN CNN2 FOXO3 ZC3H4 QPCTL FLRT1 DNAJB4 COBLL1 CPNE4 OSBPL10 EHBP1 MTCH2 MACROD1 TCF7L2 KCNK3 RARB PRKD1 CALCR HIVEP1 KPTN EIF2AK4 SLC39A8 MCM6 DMXL2 CNTN4 KCNJ11 CUBN COL25A1 TRAF3 ACER2 CRP PER2 ELAVL4 LIPC CELSR2 SEC16B AGT LRRC7 ZNRF3 GLRA3 TAL1 IZUMO1 INO80E ZBTB35 FPGT-TNNI3K ASB4 HSD17B12 PCSK1 NPC1 TAFA2 CDKAL1 HDAC9 MAP2K5 TBX15 TFAP2B ILRUN NUP88 GRID1 KCNQ1 NR1I3 CTNNA2 MAMSTR MTIF3 RPS10-NUDT3 LMX1B PIGC WWOX TBC1D5 RSPO3 PLIN1 ADCY5 PFKP ALDH1A2 GNAS CRY1 NLRC3 ANKK1 LPL NAV1 NTRK2 AGTR2 UCP3 HIP1 FHIT FNDC3B CLIP1 CADM2 GRB10 USP37 HHIP GGNBP2 COL16A1 NUDT3 ADRB2 APOA5 RMC1 BDNF FIGN APOE FTO CTNNBL1 TNFRSF11A GBE1 CETP KAT8 SMAD7 RBFOX1 BMAL1 SBK1 KCNH5 CPEB4 MTHFR GCNT1 AGBL4 INKA2 NOS3
